Paper: PMC10722557
Gene lists read by software from the paper's tables and supplementary files (Rummagene). Names were converted to human gene symbols, whatever the organism studied; row order is not kept.

Column: NIHMS1927139-supplement-Supplementary_Tables.xlsx-Supplementary_Table_11-Unnamed_23
Genes (126): ACSL4, ALX1, ARHGEF18, ARL14, ARMCX2, ARRDC4, ATIC, BRAT1, C1D, C1GALT1C1, C4orf54, CADM2, CAMK4, CAVIN3, CDH19, CEACAM1, CNTN5, COX7C, CSMD3, CSTF2T, CTNNB1, DAAM1, DACH1, DACH2, DCAF4L2, DGKB, DPH6, DPP10, DSC3, EDA2R, EFCAB13, ELAVL2, EML4, EPHA3, EPS8, ETNPPL, EYS, FCHSD2, FHIT, FNBP4, FOXB1, FRMD6, FTHL17, GAB3, GHR, GJA1, GPC1, GPM6A, GPR151, H4C3, HBG1, HBG2, HNF4G, HOMER2, IMMP2L, INTS14, IPO8, IZUMO3, JARID2, KCNV1, KHDRBS2, KIF2B, MAOA, MAP9, MDN1, MGAM2, MRPL39, MTMR8, MTUS2, NAB1, NBPF10, NBPF14, NBPF19, NBPF26, NEUROD4, NEXMIF, NOTCH2, NRCAM, NXPE1, OGFRL1, OSBPL6, PAGE2, PBX1, PCDH9, PLCL1, PNPLA6, PON3, PPP2R2B, PRDM5, PRDM9, PRKAA2, PRR20E, PRRC2C, PTPN3, RBFOX1, RBMXL2, RIOX2, RNF19B, ROBO1, SASH1, SEC63, SEZ6, SGCD, SLITRK1, SNX7, SPRY1, STK32A, TAS2R39, TASL, TBC1D4, THSD7B, TMCC3, TMEM117, TMEM176B, TNFSF18, TSKU, TTC12, TXNDC8, UGGT1, VRK2, WDR11, WDR17, WFS1, XIRP2, ZDHHC15, ZNF664

Column: NIHMS1927139-supplement-Supplementary_Tables.xlsx-Supplementary_Table_11-Unnamed_24
Genes (128): ACSL4, ALX1, ARHGEF18, ARL14, ARMCX2, ARRDC4, ATIC, BRAT1, C1D, C1GALT1C1, C4orf54, CADM2, CAMK4, CAVIN3, CDH19, CEACAM1, CNTN5, COX7C, CSMD3, CSTF2T, CTNNB1, DAAM1, DACH1, DACH2, DCAF4L2, DGKB, DPH6, DPP10, DSC3, EDA2R, EFCAB13, ELAVL2, EML4, EPHA3, EPS8, ETNPPL, EYS, FCHSD2, FHIT, FNBP4, FOXB1, FRMD6, FTHL17, GAB3, GHR, GJA1, GPC1, GPM6A, GPR151, H4C3, HBG1, HBG2, HNF4G, HOMER2, IMMP2L, INTS14, IPO8, IZUMO3, JARID2, KCNV1, KHDRBS2, KIF2B, MAOA, MAP9, MDN1, MGAM2, MRPL39, MTMR8, MTUS2, NAB1, NBPF10, NBPF14, NBPF19, NBPF26, NEUROD4, NEXMIF, NOTCH2, NRCAM, NXPE1, OGFRL1, OR10AC1, OSBPL6, PAGE2, PBX1, PCDH9, PLCL1, PNPLA6, PON3, PPP2R2B, PRDM5, PRDM9, PRKAA2, PRR20E, PRRC2C, PTPN3, RBFOX1, RBMXL2, RIOX2, RNF19B, ROBO1, SASH1, SEC63, SEZ6, SGCD, SLITRK1, SNX7, SOD2, SPRY1, STK32A, TAS2R39, TASL, TBC1D4, THSD7B, TMCC3, TMEM117, TMEM176B, TNFSF18, TSKU, TTC12, TXNDC8, UGGT1, VRK2, WDR11, WDR17, WFS1, XIRP2, ZDHHC15, ZNF664
